Paper: PMC4339430
Gene lists read by software from the paper's tables and supplementary files (Rummagene). Names were converted to human gene symbols, whatever the organism studied; row order is not kept.

Column: 12943_2015_306_MOESM5_ESM.docx-0-Target_Primer
Genes (7): ACTB, CCL19, CCL21, CCR7, GAPDH, LYVE1, PECAM1
